Paper: PMC13786809
Source: Rummagene, which extracts columns of genes from supplementary tables. Genes are given as human symbols even where the study used another organism, and not in the table's order.

Column: ao6c08247_si_001.pdf-2-Atom_2
Genes (6): C6 C7 PLAC8 C9 C12orf57 SUPT20H

Column: ao6c08247_si_001.pdf-3-Atom_5
Genes (9): PLAC8 C6 C9 C7 C4A C3 C12orf57 SUPT20H BBS9

Column: ao6c08247_si_001.pdf-4-A
Genes (7): SUPT20H C4A C6 C3 C9 C7 C2

Column: ao6c08247_si_001.pdf-4-B
Genes (8): C5 C2 C4A C6 C9 C3 C7 C12orf57

Column: ao6c08247_si_001.pdf-4-C
Genes (8): C4A C12orf57 C3 C6 BBS9 C5 PLAC8 C9

Column: ao6c08247_si_001.pdf-4-D_1
Genes (7): PLAC8 C3 C7 SUPT20H BBS9 C6 C9
